Paper: PMC10807455
Source: Rummagene, which extracts columns of genes from supplementary tables. Genes are given as human symbols even where the study used another organism, and not in the table's order.

Column: jir-17-417.nxml-Table_1-Primer
Genes (5): GSDMA TNFRSF21 GZMA GAPDH CHMP4C
